Paper: PMC7571783
Source: Rummagene, which extracts columns of genes from supplementary tables. Genes are given as human symbols even where the study used another organism, and not in the table's order.

Column: v1.xml-TABLE_3-Gene_Name
Genes (34): AKT3, ANKRD12, ARHGAP18, ARHGAP21, ARHGEF12, CALD1, CCL5, CDK2AP1, CHD9, CSNK1G3, DNM3, EIF4G3, F13A1, FIP1L1, FNBP1L, GRB14, HBA1, IQGAP2, KIF2A, LIMS1, LTBP1, MAP4K5, MBNL3, MLLT3, NAP1L1, NLK, PF4, PLEK, PTGS1, RAP1B, RBPMS2, SH3BGRL2, SPARC, TMSB4X
